Source: Rummagene, which extracts columns of genes from supplementary tables. Genes are given as human symbols even where the study used another organism, and not in the table's order.

Genes (21): AKT1, AKT2, AKT3, ALK, AXL, BRAF, BTK, CBL, CCND1, CDK4, CDK6, CHEK2, CSF1R, CTNNB1, DDR2, EGFR, ERBB2, ERBB3, ERBB4, ERCC2, ZHX2
Column: medi-100-e24463.nxml--Analyzed_genes
Caption: and no other alterations, particularly for genes in the mitogen-activated protein kinase pathway (Table **1**)  Genes analyzed using the OncomineTM Comprehensive Assay v3, Archer FusionPlex SalvGlandDx Panel, and Archer FusionPlex PanelPRKD3PTENPPARGRAD51BRAF1RAF1RB1RELARETROS1RSPO2RSPO3SFRSS18STAT6TAF15TCF12TERTTTFE3TFGUSP6YWHAE

Genes (22): ESR1, EZH2, FGFR1, FGFR2, FGFR3, FGFR4, FLT3, FOXL2, GATA2, GNA11, GNAQ, GNAS, H3-3A, H3C2, HNF1A, HRAS, IDH1, IDH2, JAK1, JAK2, JAK3, KDR
Column: medi-100-e24463.nxml--Unnamed_1

Genes (21): KIF5B, KIT, KRAS, MAGOH, MAP2K1, MAP2K2, MAP2K4, MAPK1, MAX, MDM4, MED12, MET, MTOR, MYC, MYCN, MYD88, NFE2L2, NRAS, NTRK1, NTRK2, TNPO1
Column: medi-100-e24463.nxml--Unnamed_2

Genes (22): PDGFRA, PDGFRB, PIK3CA, PIK3CB, PPP2R1A, PTPN11, RAC1, RAF1, RET, RHEB, RHOA, ROS1, SF3B1, SMAD4, SMO, SPOP, SRC, STAT3, TERT, TOP1, U2AF1, XPO1
Column: medi-100-e24463.nxml--Unnamed_3

Genes (16): ARID1A, ATM, ATR, ATRX, BAP1, BRCA1, BRCA2, CDK12, CDKN1B, CDKN2A, CDKN2B, CHEK1, CREBBP, FANCA, FANCD2, FANCI
Column: medi-100-e24463.nxml--Unnamed_4

Genes (16): FBXW7, MLH1, MRE11, MSH2, MSH6, NBN, NF1, NF2, NOTCH1, NOTCH2, NOTCH3, PALB2, PIK3R1, PMS2, POLE, PTCH1
Column: medi-100-e24463.nxml--Unnamed_5

Genes (14): PTEN, RAD50, RAD51, RAD51B, RAD51C, RB1, SETD2, SLX4, SMARCA4, SMARCB1, STK11, TP53, TSC1, TSC2
Column: medi-100-e24463.nxml--Unnamed_6

Genes (19): AKT1, AKT2, AKT3, ALK, CCND1, CCND2, CCND3, CCNE1, CDK2, CDK4, CDK6, EGFR, ERBB2, ESR1, FGF19, FGF3, FGFR1, FGFR2, FGFR3
Column: medi-100-e24463.nxml--Unnamed_7

Genes (21): FGFR4, FLT3, IGF1R, KIT, KRAS, MDM2, MDM4, MET, MYC, MYCL, MYCN, NTRK1, NTRK2, NTRK3, PDGFRA, PDGFRB, PIK3CA, PIK3CB, PPARG, RICTOR, TERT
Column: medi-100-e24463.nxml--Unnamed_8

Genes (21): AKT2, ALK, BCOR, BRAF, BRCA1, BRCA2, CAMTA1, CCNB3, CDKN2A, CIC, CSF1, EGFR, EPC1, ERBB2, ERBB4, ERG, ESR1, ETV1, ETV4, ETV5, ETV6
Column: medi-100-e24463.nxml--Unnamed_9

Genes (21): EWSR1, FGFR1, FGFR2, FGFR3, FGR, FLT3, FN1, FOS, FOSB, FOXO1, FUS, GLI1, HMGA2, JAK2, JAZF1, KRAS, MAML2, MDM4, MEAF6, MET, OGA
Column: medi-100-e24463.nxml--Unnamed_10

Genes (22): MYB, MYBL1, NCOA2, NF1, NOTCH1, NOTCH4, NR4A3, NRG1, NTRK1, NTRK2, NTRK3, NUTM1, PDGFB, PDGFRA, PDGFRB, PHF1, PIK3CA, PLAG1, PRKACA, PRKACB, PRKD1, PRKD2
Column: medi-100-e24463.nxml--Unnamed_11

Genes (20): BRAF, PPARG, PRKD3, PTEN, RAD51, RAF1, RB1, RELA, RET, ROS1, RSPO2, RSPO3, SS18, STAT6, TAF15, TCF12, TFE3, TFG, USP6, YWHAE
Column: medi-100-e24463.nxml--Unnamed_12

Paper: PMC7850688
